Gene lists read by software from the paper's tables and supplementary files (Rummagene). Names were converted to human gene symbols, whatever the organism studied; row order is not kept.

Genes (1339): CSE1L, SEC13, UTP4, HDAC2, PSMB7, TP53BP1, PPIB, EIF3H, NSF, C1QBP, CALD1, CDH2, ATP5PB, ACIN1, TJAP1, SMARCD1, PPP1R12A, TNPO1, LAMP1, S100A10, MCM6, RPL23A, PLEC, HDGF, MARCKS, SERPINB12, RAB8A, G3BP1, ACLY, LONP1, UBAP2L, BASP1, AK2, RANBP9, EIF2A, GNAI3, PSMC3, CBS, FAM76B, GALK1, RANBP1, NUP188, ZC3HAV1L, CYB5R3, NOL6, SRSF7, CHAF1A, SRSF1, ABCF2, PYCR3, MYH9, EIF4B, PYCR2, HSP90AB1, EZR, KTN1, TPP2, VCP, PSMC5, YWHAQ, WTAP, DNMT1, BAZ1B, PARK7, UFD1, RRP7A, DDX17, LDHA, CTNND1, AKR1B1, ANXA6, SRRM2, SON, CORO1C, VAT1, RUVBL1, TMEM43, PLOD3, RAB2A, ILF3, PITHD1, PRPF38A, IMPDH1, ELOVL1, ALDH3A2, PSMC6, FLOT2, TLN1, RPL15, AK1, MYH10, CCT2, CD47, SRSF3, CKAP4, STRAP, GLS, NUP54, NHP2, TNS3, HNRNPUL2, ALDH7A1, NUP85, RAN, COTL1, SLIRP, LIMD1, VDAC1, RAB7A, NAMPT, RPL14, PSMD11, DNAJB1, DDX42, SSBP1, AMPD2, ALDH3A1, COIL, ARCN1, DDB2, LRCH1, PSMA1, DYNC1I2, MORF4L2, NUP37, MYO1C, NSDHL, DUT, CTNNA2, MCAM, DLD, TMED10, BAG6, CCT8, RRM1, TIPRL, HMOX1, RAB1A, G3BP2, EXOSC3, PRDX5, TECR, CIAO1, RPS4X, PTPN1, FSCN1, ARF6, SF3A1, PLOD1, DECR1, H1-4, USP5, RPS24, CTSA, HSPB1, PLD3, POLR2A, RPL8, LARS1, ATP6V1A, RCOR1, SYMPK, PRPF19, SF3A3, HNRNPA0, RACK1, RPS14, UHRF2, RAD50, MEPCE, ARID1A, P4HB, NUFIP2, LGALS1, HM13, CBX1, LMNA, CSDE1, PSMD13, NDUFV2, KARS1, RBM3, CPS1, TOMM34, AMMECR1, FH, USP24, PRKCA, NONO, HMOX2, FIP1L1, TPM1, TRIM28, UGDH, AP2A1, RPL35A, SEC61G, EIF4A3, RPS9, CLIC1, UBAP2, RBM39, HNRNPK, ATP1B3, CTPS1, PDIA3, EMG1, LRRC59, CAPN2, NPEPPS, RPL21, GART, DKC1, JUP, SF3B3, CDC42, GSTK1, RANGAP1, TXNDC5, SOD1, BCLAF1, LMNB2, CCT3, PPIL4, ZMPSTE24, GRWD1, CCAR1, SMARCC1, INTS10, CARM1, DHX30, CCDC97, LRPAP1, OPA1, IGF2R, HSPH1, PPA1, ELAVL1, HADHB, STOM, PPP1R10, RBM8A, NCBP1, TRIM21, ASPH, SRRT, RPS8, CHD4, IDH3A, NASP, CKB, TLE3, GNB1, DPP9, RALY, PA2G4, BCAP31, ENO1, TRA2A, PRMT9, YTHDC1, RTCB, PDS5A, THOC6, NUDC, L1CAM, UPF1, CSNK2B, PSMB3, USP34, ATL3, ALDH2, RPL30, H1-3, GIT2, HNRNPD, PDIA4, SART1, STUB1, HNRNPDL, FLNA, COPA, ACTN1, BLM, ACADM, PGRMC1, CNPY2, MAPRE1, NFIC, EEF1A2, KRT18, SUCLG1, HSP90AA1, TSLIG3A, AHNAK2, ESYT1, LANCL2, NIFK, VCL, ACTR2, PRPF4, PHKA2, RCC2, UQCRC1, VASP, GEMIN5, ITGB1, IQGAP1, CTNNA1, FARSB, WDR36, DNAJC9, SNRPD3, FXR2, NAPA, SDCBP, DDX6, ATXN10, ZPR1, VDAC3, PPFIA1, TPR, LUC7L2, FAM120A, NPM1, COX4I1, DSG1, MAPRE2, EEF2, PKM, PDCD6IP, SMC1A, CAPZA2, MAP4, CDK9, STX12, ANXA5, PSMC2, PPIC, PNPT1, PSMC4, SNRNP40, CSTF2, DNAJA3, SRSF6, OGT, PABPN1, HNRNPF, TKT, CRTAP, LAS1L, MGST1, TGM2, CAT, XRCC1, TTN, RPL36, MTHFD1, CDC37, ARL6IP5, SEC61B, FAF2, SFPQ, ASNS, PSAT1, CACYBP, FIS1, SLC7A5, DARS1, EIF4H, EXOSC6, PRPS1, STIP1, FUBP1, MAEA, EIF3I, SMARCA1, ILF2, AIMP1, PEPD, ASAH1, HINT1, PRRC2C, BAG2, ETFB, PSIP1, NLE1, PRDX3, ALCAM, PSMA4, CLU, IGF2BP3, IARS1, ATP5F1B, FDPS, HYOU1, SLC1A5, GPC1, RPL24, NUCKS1, HMGB2, PGAM5, SMARCA2, XRN2, MRPL37, PDCD5, DCTN2, SEC22B, H1-2, NUP133, GNPDA1, RPL35, ITGB4, LGALS3, KIF23, RAB1B, PGK1, SRSF2, RPSA, LSS, NTPCR, VIRMA, RPS3A, VARS1, TARDBP, GCLM, PPP5C, HSPD1, HCFC1, DRG1, PEBP1, CAST, RPL11, PDHA1, SF3A2, GDI2, P3H1, ARHGAP17, DSG2, PSMB6, XRCC5, ANXA7, AK3, NOP56, PSMB1, CD44, NT5C2, EDF1, MYO1B, LARP1, RPL13, GTF2F1, BSG, RPL6, RPL27A, RCN1, TOMM40, BST2, EHD2, DNAJC10, MYO1E, PNP, EXOC4, GRIN2A, HNRNPR, GOLGA2, TOR1AIP1, FHL1, PFKP, ECH1, STAT3, RPS3, UBA2, PSMD3, ACSL3, SOD2, AHNAK, MPRIP, SMC3, PLA2G4A, CTBP1, CHMP4B, EDC4, MTA2, ELMO2, PSMD5, SEC11A, SFXN3, RPS11, PARP1, DBN1, SRP14, TOP2A, RPS21, RBM12B, CHP1, SMC4, RNF213, DIAPH1, SKIC8, DDX5, NFIB, PTGES, ATP2A2, GTPBP4, SLC25A13, GOLPH3, MTCH2, TPT1, HAL, ANXA1, PCNP, PUF60, SRM, WDR43, ATM, LARP7, PSMB4, ABLIM1, DSP, ASPRV1, LMAN2, EIF5, VIM, ADH5, NCCRP1, GBA1, FTSJ3, CAVIN1, RRS1, HSPA5, GPI, GOT1, FKBP4, FBLL1, CCDC47, HNRNPM, SNRNP200, ACAA2, PFKM, GSTP1, NAP1L4, CBX3, TTC1, LIG3, EDIL3, EXOSC9, CAD, ERP29, MAT2B, TRIM47, PSMA5, SLC25A3, MACROH2A1, POFUT1, HP1BP3, ZFR, TUFM, SRRM1, TUBA4A, G6PD, RSL1D1, HMGN1, TMPO, NACA, MIF, PDIA6, MDC1, NIPBL, NOP2, SNRNP70, ERO1A, RPS20, TGM1, NUP35, TPD52, DYNLL1, UPF3B, HNRNPU, MCM7, RNF40, RPL10A, APEX1, H4C1, CTH, LASP1, SPTLC1, SNRPD2, GCLC, NCKAP1, SRPRB, THOC1, RPL4, RPN2, AP2B1, SEC31A, HNRNPH2, NUP205, S100A8, MAGOH, MISP, KYNU, SRSF9, MYL6, SHMT2, LGALS3BP, ADRM1, TOMM70, PHGDH, PTDSS1, FOLR1, HSPE1, RPL18A, ARPC2, SMC2, PAFAH1B3, IPO7, PPP1CA, CCNT1, KHSRP, EGFR, RPL3, PRMT1, ERP44, CLTC, CASP14, ELP3, IL18, PSMC1, PRKCSH, SCFD1, GSDMA, HNRNPH3, TXN, RPLP2, RPL29, GPHN, NARS1, SLC27A4, ADISSP, RPL10, GOT2, CPSF3, ATP5PD, MTRR, PRDX6, NCAPG, EMC1, SLC16A1, EPHX1, NOL11, RPL12, SF3B5, FLOT1, TXNL1, ANXA3, NHERF2, RAB10, WDR3, PC, PDS5B, LBR, FTH1, ACADVL, NUP214, OXCT1, NUP98, TOP2B, ADAR, CSRP1, HELZ, S100A9, SPTBN2, RPL37A, WDR82, EPPK1, PCNA, CTSD, DDX18, NUP50, SQSTM1, EIF3E, CS, EXOSC10, RAB14, CNBP, SCP2, MPDU1, HSPA4, EIF3A, IFI16, TFRC, DDX27, GNB2, ATXN2, TJP1, YARS1, BUB3, RRBP1, YWHAE, MALT1, S100A6, NPLOC4, CLPTM1L, ACTR3, ALDOA, TUBGCP4, THOC2, GSR, SUB1, PHB2, AIFM1, GSTO1, TPM3, IDH1, PTGES2, SRP9, PSMA7, TMEM109, CALR, MT-CO2, PABPC4, RPS15A, TCERG1, LMAN1, RPL31, ABCC1, FXR1, SDHA, H1-5, RPS17, EIF4A1, SEH1L, RBBP4, ERGIC1, CAP1, DBNL, XPO1, RPS28, ETFA, CFL2, PHF5A, EEF1B2, GFPT1, DDX46, SMAD4, PSMD14, PACSIN3, PEG10, RARS1, PSMA3, ATP1B1, SF3B4, CHTOP, BZW2, APMAP, MYDGF, PCBP1, SMARCB1, HMGN3, PRMT5, RPL23, ACOT9, M6PR, KIF4A, HSP90B1, NUDT21, DNAJA1, MRTO4, CFL1, CALU, YBX1, CANX, YLPM1, HNRNPA3, PRKAR2A, DHCR7, RPA1, PGD, BLMH, TARS1, IMMT, FGF2, GMPS, HTATIP2, SNW1, SUPT16H, UGP2, HSDL2, HSPA9, HSPA8, TAF15, PODXL, GRPEL1, CPSF6, TUBA1C, CHERP, RAB5C, FMR1, SFXN1, COPB2, PDLIM7, CSTF3, MTOR, RBM27, DOCK7, SNRPE, EWSR1, RBM14, FKBP10, REEP5, DNAJB11, KALRN, KPNA2, CD2BP2, TPX2, SNRPD1, CCT7, U2AF2, VAPB, WAC, PDCD6, H1-10, METAP1, ATP5F1C, RECQL, PHKG2, EIF2B1, PSMA2, HMGA1, CBX5, EPRS1, TMCO1, SLC25A5, RPS6, NXF1, HK2, MTDH, WDR1, TBL2, LMNB1, ALYREF, TRIP10, GTF2I, HPRT1, PIP, EBP, USP7, FABP5, DYNC1H1, NNT, CKAP5, MKI67, SKP1, SSRP1, LIMA1, PSPC1, MTCL1, CCT6A, MAT2A, CNP, NHERF1, GNG12, GNAI2, DDX23, TUBB, MSN, ACTL6A, FEN1, EIF3J, RAI14, RCN2, EIF3K, RPN1, PSMD6, CDC5L, RER1, CSTA, USP39, NIF3L1, UHRF1, MCM5, CD55, STXBP3, TGM3, MUCL1, RPL28, BRD4, SFN, EXOSC8, CAPZA1, AHCY, CSRP2, PURA, BRIX1, SIN3A, UROD, TMEM33, DPF2, PHLDA1, EIF2S2, HNRNPH1, CDKN2A, DSC1, NAA40, POGZ, TAF2, TAGLN2, EIF5B, AZGP1, RPS19, SPCS2, TCOF1, PHB1, RPS23, DDB1, ABCF1, DLST, NIBAN2, VAMP7, ELP1, ARG1, CCDC50, SERPINH1, FLNB, EIF4G2, NSUN2, PTGES3, NUP88, GATAD2A, HNRNPUL1, RBM15, XPO7, TGFBI, U2SURP, PNN, NUMA1, RPS13, GIT1, RPL18, CUTC, MATR3, TMOD3, DNAJC7, RPL17, EIF3B, ECI2, SMARCA5, LPCAT1, CEP170, ANPEP, COLGALT1, RBMX, DDX21, CPSF7, FKBP2, FDFT1, PSPH, GAPDH, HNRNPAB, CDC73, RTRAF, GANAB, TWF1, ZC3HAV1, NUCLEOLIN, ACTR1A, DLAT, ITGA6, MCM2, PLS3, WDR75, RDH11, AGPS, HSD17B12, ATXN2L, SF3B2, HTATSF1, SF3B6, SLC2A1, MTHFD1L, PSMD7, PGRMC2, PRKDC, EFTUD2, ISG15, ERH, PPP1CB, YWHAB, HEATR1, ARF4, SERPINB5, SMU1, PGM1, FARSA, ANXA11, ZC3H13, STT3B, CNOT1, RTN1, ERGIC3, PSMA6, VAPA, PALLD, RBBP7, PPIA, SPTBN1, DCAF7, IST1, SSB, RBBP5, PRDX1, SMARCE1, CIP2A, SYNCRIP, ETF1, RPS5, H3-7, RPL22, ACSL4, PTMA, SMARCA4, MANF, DHX15, POR, NQO1, RPRD1A, CCT4, SNRPB2, PRPF31, KPRP, PRPF40A, INA, NDUFA5, FUBP3, MCM3, IDE, EIF2AK2, MVP, VDAC2, PRC1, HNRNPA2B1, CHAF1B, LDHB, PAF1, RPL7A, CAND1, SAFB2, CAPZB, PFAS, TBL1XR1, SSR1, TRA2B, RCC1, RUVBL2, EIF3F, ACTN4, TXNDC9, S100A4, NOLC1, NUP93, SF3B1, APOD, FHL2, TCP1, RBM25, DDX47, DPYSL3, RBM17, BAIAP2L1, DAZAP1, ARHGEF10, SSR4, DHCR24, RBMS1, A2ML1, SNRPF, CTTN, MARCKSL1, TUBB8, MAP1B, CYC1, PPP1CC, THRAP3, GGCT, HLA-B, YY1, MYOF, YWHAZ, LTF, PRP4K, DOCK10, RIMOC1, SCLY, RPS10, GORASP2, TRRAP, TMX1, ARHGDIA, GSTM3, INTS8, DSTN, YBX3, PHKB, SNU13, ATAD3A, NOP58, VRK1, TRAP1, TM9SF2, EEF1G, CDK1, RBM33, PRDX4, GSPT1, LMO7, IPO5, NUP43, RPS16, FUS, NUP62, CAV1, RTN4, MRE11, ARHGEF7, CPT1A, CHD1, ZNF326, CCAR2, PSMD2, ATP5F1A, UQCRC2, NAP1L1, MTREX, IGF2BP1, DIDO1, IK, SND1, LETM1, RPL7, MLST8, DEK, KHDRBS1, NCOA5, EDC3, MFAP1, KIF22, SACM1L, BZW1, EEF1D, CD63, PRPSAP2, ELOB, NUP155, RHOA, GALNT2, HDAC1, SAP18, PTBP1, RBM15B, TALDO1, DPYSL2, ALDOC, STOML2, RANBP2, USP9X, RPS18, ARPC3, SERBP1, WBP11, CLTA, SLC25A1, KRT6B, ALDH18A1, SNRPA, ME1, RAB32, NME1, MTAP, EBNA1BP2, MCM4, SAFB, SMNDC1, SEC16A, LRPPRC, PRDX2, DHX9, MRPS27, RPL27, FASN, BCCIP, RPLP1, PSMD1, MCAT, ATP1A1, SRP68, PSMD4, S100A11, SNAP23, RNPS1, PCMT1, CNDP2, TPD52L2, RDX, RPL9, MLEC, TBPL1, RPL34, PGAM1, POLR2B, MDH2, AKR7A2, RPL19, RPL38, SEC23A, SLC16A3, ECHS1, SARNP, GLRX3, PPL, CPSF1, CMAS, POLR2E, RIF1, RPS12, TPM4, PLRG1, HADHA, XRCC6, NCOR2, AQR, TBL3, OGDH, ARPC4, PFN1, DDOST, RAE1, GPD2, KDM1A, LSM12, EIF3L, CBR1, ARMC8, HNRNPL, KPNA4, PDCD11, MAGT1, IMPDH2, NSRP1, STMN1, EXOSC7, RPS7, NUCB1, YWHAH, TMX2, TMSB4X, MYH14, FKBP8, TRIO, NUP58, PTGR1, TIMM13, CAPRIN1, TUBB6, ANP32A, SLC30A7, PDLIM5, ANKFY1, EIF2S1, ADSL, DDX1, UBA1, BCAS2, CBL, APEH, CSTB, ELOC, KPNB1, FBL, CPA4, POLDIP3, SPTAN1, SMCHD1, ITGAV, PAICS, TPI1, NDUFS3, PRPF6, TOP1, ATP5PO, CCT5, SMARCC2, PRPF8, GBF1, HSD17B4, RAB18, MECP2, PPP2R1A, TTLL12, KPNA3, AP2M1, CAPG, UBTF, SLC3A2, PM20D2, HSD17B10, NUDCD1, PCYOX1, HK1, EIF6, ATIC, NAPG, TXNRD1, HMGB3, COPG1, AARS1, ZC3H14, NPC1, PLIN3, WDR5, RNF20, RPS25, POLR1G, DES, DNAJC8, YWHAG, CALML5, SF1, SRP72, RPL5, ANXA10, WDR26, EMD, HLA-A, LAMC1, ADNP, SNRPA1, GFM1, PDHB
Column: ja6c04189_si_002.xlsx-annotated_protein_groups-Gene_names; ja6c04189_si_005.xlsx-CDF_source_data-Gene_names

Genes (2064): VCL, DAB2, UBE2L3, DCPS, NUCB1, PICALM, PAWR, SH3BGRL, RPL24, SRP54, ELP1, PRDX2, ACLY, EPPK1, PPP2R1A, TXNDC12, GSTM1, USP5, TMEM33, ECI1, RPL4, FLII, AHCY, LAP3, RPL35A, CAPG, SLC16A3, NIT2, GRSF1, PPP1R12A, RPS18, UBL7, HMGB3, CSNK2A2, PDS5A, TUFM, ABCE1, CPOX, ABCF3, PKM, SERF2, CST2, BCAP31, PRPF8, TCEA1, XRCC5, LRPAP1, ACTN4, GTF3C1, RPL36, CCT2, P3H1, NUP214, CRIP1, ANKFY1, SKP1, EXOSC7, PTBP1, AIMP1, CD44, PRPF38A, BLMH, UBA1, RPS8, UBQLN2, TTN, OXCT1, UBAP2, GSTO1, PODXL, DNAJA1, SH3GL1, SEC13, ATP1B1, SRP68, PCBP1, UBE2T, YLPM1, LMAN2, CUL4A, SAFB, PSMD8, COX5A, SERPINB1, IFI16, ARHGAP17, GRWD1, TRMT112, PLPBP, PFDN5, SCARB2, DSG2, HSD17B4, PNN, RPRD1B, SERPINB5, UNC13D, PXN, MMS19, HIBADH, NUDCD2, RPL15, ZG16B, POLR1C, H4C1, TPP2, KPNA4, SMARCA1, ARHGAP18, H3-7, EIF2B5, CBR1, CHD1, ARL8B, AURKA, PSMC5, PPME1, FIP1L1, DCTN4, EIF4H, SKIC2, ILK, NAGK, PSAT1, TBCB, PRPF31, DNAJA2, PSMB3, SLC4A7, PSMD10, PSMC4, EEF1G, SNRPA1, COPG1, SMARCA4, BUD31, GDI2, CD63, BAIAP2, RNPEP, PHB1, CLTA, BAG2, EIF2S1, CKB, FLOT1, NT5C2, L1CAM, CCNT1, PBK, PHB2, NUP205, NAA25, MRPL40, PCBP2, PGAM5, FDPS, POLD1, ZMPSTE24, ESYT1, NUP54, GALE, MACROH2A1, TARDBP, CYRIB, KIF21A, DYNLT1, ITGAV, LUC7L2, HK2, MTA1, EIF3L, PIGR, ATP5F1A, SNX1, PSMB4, SELENBP1, RFC5, RBM10, RNPS1, VAMP3, DCTN2, IDI1, RPL19, HEXB, TRA2B, FUBP3, NTMT1, TRIP6, SPTBN2, DDX54, API5, TTLL12, TUBA4A, TWF1, NIBAN2, PITPNA, RPS29, EIF5B, SKIC3, DDI2, PSMD7, CAPZB, ERP29, SEMA3C, CPSF6, RIGI, PTPN1, DYNC1LI1, PURB, SDF2L1, CSNK2B, ALDH7A1, NCAPH, GRHPR, NMT1, SOD1, EPS15L1, IPO8, ATXN2, CMPK1, TOMM40, CCDC86, FKBP1A, SFN, NAP1L1, DNAJB4, DBN1, SF3A3, NELFCD, CKAP5, IGF2R, WDR1, SNRPD3, RBMS1, PRKAR2A, RPS12, TUBA1C, SCLY, IMPA1, SRSF5, NDUFS3, CALML3, TXLNG, AHSA1, RBM26, PEBP1, HNRNPLL, HTATSF1, EIF3A, CTTN, RRS1, BPIFA1, CHERP, NSF, PRPS1, AGL, LDHA, ACTN1, DDX47, TYMS, SDCBP, ASNS, EFHD2, CCDC47, SLC4A1AP, EXOC4, CPSF3, NAPA, KIF5B, CSTA, RPL11, YWHAB, SIGMAR1, RAE1, HMGCS1, SMNDC1, RPL36AL, MAGOHB, ALDH9A1, CST4, FASN, YWHAG, APEH, OSBPL9, SERPINB3, CNOT7, TIGAR, DDX21, MAP2K2, ACACA, H1-3, PREX1, STUB1, RBM28, RAD21, RPS10, UBTF, HNRNPH1, RBM27, RPS16, SEC24A, STOML2, ANXA4, CD109, AP3B1, ZPR1, PLD3, CFL2, DARS1, VPS4B, CCDC124, BTF3, MSN, NSUN2, SRP14, UTP18, FOLR1, PTPN11, SNRPE, ZC3HAV1L, HMGB2, GMFB, TECR, RAI14, OVCA2, CTNNA1, MCM3, MTRR, LONP1, NAA50, CWC15, SAP30BP, CRK, CAPNS1, ARIH2, ERI1, FARSB, HSP90AA1, ATP5F1B, IPO11, MRPL39, S100A6, AGFG1, DEK, PSMA1, DOCK7, PPIL1, GART, CALD1, TUBGCP2, ACSL4, PIN1, PFAS, SF3A1, DRG2, CDC37, ANXA1, FHL3, ADISSP, GSTP1, IDH1, RPL6, MOV10, NOB1, SNX6, HARS1, DCTPP1, PPP2R5D, DRG1, GEMIN4, ITGA6, NKRF, BAZ1B, LGALS3, LMO7, PRPF40A, MYL6, SPATS2L, SEC61G, AKR1A1, NADK2, MRPL1, PALM2AKAP2, PLS3, SF3B4, EEF2, LMNB2, UCK2, BLVRA, EIF2AK2, P4HB, MTA2, AIFM1, CLINT1, EIF4A1, ESD, PRMT9, PDLIM7, PSMC6, H1-2, SMARCA5, NXF1, XPO5, DDX19B, CAPN1, PRPF19, CCAR2, DUT, RPS2, MCM2, FNBP1L, VPS35, XRN2, BAG3, MPDU1, NARS1, GFUS, PPP3CA, ATG3, ARPC5, FMR1, CDC73, CD59, VAPB, EHD1, DBNL, PSIP1, GOT2, DHX36, SRSF9, HBS1L, DCTN1, STRAP, ABLIM1, CCT3, PIR, VDAC3, NASP, FKBP3, POFUT1, CCDC50, ACAT1, GTPBP4, AK4, IDE, RPL17, BSG, PDCD10, GPKOW, ACADM, CEP170, CBR3, HNRNPH3, SRSF6, RTN4, RAD23A, VARS1, TRIM25, SNRNP70, UBE2V1, TOE1, PITHD1, PGK1, VTA1, RNH1, NHERF2, TPT1, HEBP1, STIP1, CRKL, CPSF2, PPP5C, CELF1, DDX6, PAPSS1, POLDIP3, HSPA14, ETF1, TRIM16, EIF3M, CLUH, ECHS1, EIF4G2, ANXA6, UBA6, NDRG3, CCT8, DPYSL2, PPP2R2A, DIDO1, ACP1, PSMD14, SNW1, ELAC2, HSPA9, ABHD10, RFC3, SAMHD1, EPRS1, YWHAE, TMSB10, CAND1, ZC3H13, PHAX, SRP9, AKAP8, PLCH1, SNRNP40, NOSIP, RPSA, NUP43, SMARCD2, SKIC8, TSNAX, CORO1B, ARF6, PGM1, TCP1, PPIB, TGFBI, FXR2, PTMS, SNRPA, NUP155, PFDN6, PSMA7, NIF3L1, CKS1B, DDX27, EIF3F, LYPLA1, PDLIM5, HNRNPAB, CHAF1A, MATR3, TRIP12, HEXA, VAPA, HSD17B12, MYL9, UHRF1, CHAF1B, RANBP3, U2SURP, RPL14, MRI1, SURF4, TPD52, THUMPD1, BASP1, HDAC1, CA2, YWHAZ, HADHB, RXRB, MLST8, SMARCA2, ALDH1B1, HPRT1, FKBP9, RPS11, DSTN, SRP72, TRIP13, ZC3H15, NUP98, CDKN2A, ACOT9, PSMD4, EIF3J, CHMP5, RRM2, WDR36, SCFD1, PTGES3, ABCF2, PA2G4, VPS26A, DDX39B, LUZP1, CTPS1, CSTF3, LIG1, GANAB, HNRNPU, RCN1, HBB, RBM3, WTAP, GSS, ATP5PD, RPS6, YBX1, MVP, EMC2, TUBB4B, EHD2, TARS1, WDR70, PEG10, SSBP1, DDX18, BYSL, SNRPB2, SPDL1, SPAG9, RAB2A, UPF3B, SUPT16H, LYPLA2, IPO9, ADH5, EEF1A2, TJP2, AGPS, CPS1, CD2AP, RPS23, KHDRBS3, CSNK1A1, RBM22, TFG, TOR1AIP1, BZW2, RPS21, NAP1L4, TRIM28, RBM8A, NCAPD3, RPL35, AP3D1, THOC1, RPL18A, MYG1, TMOD3, SRRM1, MORF4L2, CUL2, SUPT6H, EIF4E, PRKCSH, S100A13, ALDOC, NUCKS1, OLA1, DDX1, ECI2, TPI1, LAMP2, PSMD2, RRBP1, KPRP, CIRBP, SRSF1, YBX3, MTDH, KIF2A, DLD, RPS28, FBLL1, PRMT5, PFKP, SNRPD1, CPNE3, GDA, PRDX6, PGM2, CYFIP2, RPL32, RBM25, FKBP10, LARP4, CHORDC1, MPG, RPS17, DNM1L, KARS1, LYAR, MCM7, BPNT1, RPS5, YTHDC1, MT-CO2, DPYSL3, HSPA4, MYBBP1A, VRK1, VDAC1, TAGLN2, RPL27A, INPPL1, KDM3B, KYNU, RFC4, TXN, RPL23, PLOD2, PSMD13, PARP4, ARFGAP2, COTL1, FTL, BKGD, FTH1, TIPRL, S100A16, ANXA7, DCD, RBM15, STAT1, ATP5PO, RSU1, CSTF1, HADH, PRPSAP2, PALLD, FLOT2, UBE2I, FLNA, TXNDC5, CIAPIN1, RECQL, DNAJC9, NCDN, LIN7C, USP7, GOLPH3, NEK7, MTHFD1, HP1BP3, GMPS, NCKAP1, FABP1, YTHDF3, TCOF1, IPO5, WDR33, EEF1E1, LARP7, PARK7, ALDH2, EDC4, RPL23A, CUL1, PABPN1, LACTB2, RPL13, CDA, NUCLEOLIN, GFM1, PDCD6IP, TRIM33, CHTOP, MRPS9, H1-0, DAD1, XRCC1, IPO7, NONO, LRPPRC, FLNC, G6PD, HDAC2, TTC1, PDIA4, ELOC, IDH3A, TJP1, ATP5IF1, NDRG1, PMPCA, PRDX1, ZNF207, RPS25, EIF3H, RRP12, UGDH, LAMB1, PRPF4, NUP88, CALML5, FXR1, MCAM, RBM12, EHD4, NME1, GNE, RPL18, TMCO1, COPE, HSPE1, MRPL38, INTS13, CCT6A, RNF40, THRAP3, PDCD4, PFKM, GNPNAT1, FHL1, SERBP1, CNOT1, NANS, SMG9, SLC25A13, PDCD11, LRRFIP1, PSMC2, CDC42, UBXN1, ACTL6A, LAMP1, CORO1C, RDX, DHFR, WDR45B, ALYREF, CD2BP2, PNPT1, RANBP1, PPID, KRT18, GAPDH, COLGALT1, CLIC1, MCAT, SAE1, LGALS3BP, ADSL, PGM3, GMPPB, PCBD1, MDN1, LUC7L3, RAB14, PPIH, SRSF10, USP9X, RPL7L1, UTP4, ASCC3, MGST1, UGP2, UBE2M, PPP1CB, SFPQ, ZNF326, CNN2, TRIM47, PRRC2A, ERH, ZC3HAV1, DDX31, DAP3, C19orf33, PPP1CC, NHERF1, G3BP2, ZC3H14, HSDL2, PABPC4, NAE1, ANP32E, EML4, RPS7, BOLA2, CRIP2, STAT3, PMM2, BCLAF1, DIMT1, ANXA10, JMJD6, SF3A2, PSMD9, MISP, PSME3, RALY, KIF23, ENO1, SLIRP, ATP5MF, HMOX1, SART3, TGM3, TOP2A, IREB2, CCT5, TCERG1, PGD, SPCS2, CNBP, MTMR2, SF3B5, CANX, PLK1, PPP4C, TRMT1, TNS3, DHX30, UAP1, CSRP1, HSPA4L, FAHD1, EIF2B2, PYM1, THOC6, GOLGA2, NUDT1, DPF2, IARS1, CAPN2, MRPS34, AK1, HMGN1, ADD1, TSR1, TRAPPC3, ABI1, GCSH, SEC16A, SEH1L, PAK2, APMAP, DLST, HUWE1, ARPC3, LSM12, FOCAD, CCDC6, SRI, UBE2A, CCT7, AP1S1, SAAL1, MSH6, SRPK2, CDK1, EXOSC4, ANXA5, SEC24B, ACTR2, LIMS1, PRPF6, ALKBH5, XRCC6, UMPS, LARS1, TUBB, RACK1, THOP1, MIS18BP1, TBCD, ERP44, CARS1, NSUN5, SUGT1, USP10, RUVBL2, WDR5, HNRNPA2B1, TPRKB, CAP1, RBBP7, TPM1, USP15, DYNC1H1, TRA2A, G3BP1, AAR2, TBL1XR1, RSL1D1, MALT1, MCM6, ATP6V0D1, SDHA, LANCL2, GTF2F2, MCM5, RPRD1A, CNPY2, CAPRIN1, CAPZA2, SGTA, TUBB6, TALDO1, COPA, POLA1, PRKCI, RIC8A, PTPA, SPRYD4, ACAA1, LRRC47, PFDN2, CZIB, CHD4, TXNRD1, EIF3B, BAX, RTCB, DENR, HP, PLIN3, RPL38, CDC5L, ELAVL1, CNOT12, CDK4, CCDC22, PSMB5, RRP1, RPS19, PSMG1, RNF20, FANCI, FHL2, UCHL3, CKAP4, HNRNPC, CTR9, XPOT, NUDT5, TPD52L2, COL12A1, PPIL4, NUP107, ATL3, PC, SRSF3, SF3B6, CS, HLA-A, IFT25, CLPB, SUCLG1, PFN2, CLTB, NNMT, RCC1, APEX1, S100A11, UBA2, PRRC2C, HSP90AB1, ACAT2, RAB32, PRDX5, SRRT, IL18, KIF2C, PUF60, NCAPD2, TOP2B, SEC61B, ARHGDIA, DTYMK, WARS1, HLA-B, CHMP4B, CAD, SUPT5H, RPS3, SRM, SHMT2, NUMA1, NCBP1, NCAPG2, ARHGEF7, NAMPT, DDX23, GPHN, GAPVD1, MYH14, CUL4B, HELLS, CIAO1, PARVA, COPS2, PPIA, CASP14, PGAM1, PTMA, CCDC97, KHSRP, DDAH1, SERPINB6, CD55, MAPK14, COASY, SLC3A2, TFAM, RBBP4, GLRX3, RAP1GDS1, AK3, ISG15, GIPC1, PRKAR1A, BCCIP, AP1G1, PEPD, RPL12, GET3, PMPCB, PGRMC1, EEF1D, VBP1, CLIP1, LMNB1, NUP85, POLR2H, ENOPH1, SRPK1, HADHA, HNRNPF, DCAF7, GLOD4, YARS2, RPL27, RPL5, MAGT1, RPL37A, RPS15A, CLPTM1L, REXO2, PDHA1, SF3B2, MRPL19, TMX1, EXOSC1, SEC22B, NOLC1, ACIN1, GTF2E1, AP1M1, FEN1, SCRIB, POLR2C, GSTK1, GEMIN5, FARSA, PPP6R3, PALMD, SETD3, AP2M1, GOT1, CAPZA1, PSMA2, HSPH1, AKR1C2, GNB1, RAN, REEP5, STT3B, MDH2, CMBL, METAP1, B2M, PIP4K2C, RAB5C, PSME1, SEC23B, DSG1, LRRC40, SMARCD1, ZNF622, PRPSAP1, RNMT, EDF1, PPL, HNRNPH2, EIF6, TNPO3, PACSIN3, SLC25A5, SBDS, RTF2, CPT1A, MYH10, POLR1G, CLNS1A, DHX15, BLVRB, FNBP4, GPI, PPP1R10, RPL3, ATP1B3, PIP, S100A10, NELFB, IK, SYNCRIP, ARPC2, MARCKSL1, EIF4G1, HNRNPUL2, BRD4, ALDH3A1, TAF15, TIA1, EIF3G, AKT1S1, PHPT1, LSM3, VPS45, DDX5, PSPH, NIP7, NOL11, FBL, CARM1, S100A8, BAG1, YTHDF2, GIT1, DDX50, CAVIN1, SUMO1, NUDCD1, EIF3K, GATAD2B, NSRP1, PYGL, RPS24, LGALS1, IMPDH1, NFU1, DYNC1I2, EZR, GNPDA2, ALDH18A1, TIAL1, DAZAP1, NSFL1C, SRPRB, KCTD12, CDK9, PSPC1, PRKDC, ABHD14B, WDR3, SNRNP200, VCP, CLTC, ATXN2L, PFDN1, OGFOD1, CTNNBL1, METAP2, NPEPPS, EPHA2, RBBP5, CSTB, MUCL1, PPM1G, PPA1, LRRC59, PFKL, DDB2, MARCKS, RPA1, PSMC3, GSR, TMA7, MTPN, YWHAH, FKBP2, HNRNPR, JUP, EXOC7, UBE2Z, PQBP1, NUP58, FUBP1, H1-5, SMCHD1, ATP6V1C1, GTF3C4, PREPL, SMARCC2, EIF3E, MPST, PCNP, CCAR1, WDR44, ALDH3A2, ACADVL, EIF3I, UACA, ATXN10, NAXE, DNM2, SMARCE1, ITGB1, NMD3, ADSS2, DKC1, RBX1, MRPL9, RBM12B, PPT1, FBXO22, NNT, GTF2F1, USO1, CD47, NFIB, RPS4X, RAB7A, SPATS2, SLC2A1, ACOT7, PRDX4, CTBP1, TRIO, JPT1, PARN, ME2, SUB1, OXSR1, PSMA5, MAT2A, CYFIP1, OGA, AKR1B1, PDCD5, EIF2B3, H1-10, RPL21, RPS14, IGF2BP3, WDR43, TES, MYDGF, VAMP7, ANPEP, FAM120A, CST1, DNAJC10, PDS5B, JCHAIN, BRIX1, TPR, PAFAH1B1, SRSF7, XPO7, RUVBL1, SUMO2, PCMT1, CHCHD3, HSP90B1, FN3KRP, YY1, NUP35, ARG1, HDLBP, HAT1, CHAMP1, LMAN1, HTATIP2, RCC2, UNC45A, SBSN, PWP2, SMU1, CHLSN, HNRNPDL, SLTM, PDE12, NOC2L, GSTM3, UBR4, DECR1, NR3C1, LSS, TMED10, PES1, HNRNPA3, ADNP, SNRPD2, KTN1, RBM33, CLIC4, GRB2, SEC24D, TXLNA, RRP9, ETFA, FAF2, CAP2, PRKAG1, UCHL5, INF2, HSPB1, ARMC6, GOLGA1, SRP19, DDX46, RPN2, UQCRC1, FKBP4, RFC2, PACSIN2, DDB1, MCTS1, LPP, TBCA, NEXN, KLC1, AMMECR1, GMDS, SHMT1, PPIP5K2, RPS6KA3, PRIM1, CNN3, THOC3, CAVIN3, DNAJC2, CPSF7, RPS20, AARS1, UBFD1, SEC24C, LMNA, SMS, SMC2, SERPINH1, SLK, IPO4, HIBCH, ATP6V1A, ITGB4, TRMT10C, RPL10, GFPT2, AIP, ARFIP2, FABP5, PSAP, CTSD, PSMA4, UBXN7, TMPO, NCOA5, RCL1, LYZ, ALCAM, WDR12, TLN1, FIS1, MAP2K1, RPL34, PSME2, SNX2, PPA2, PSMD5, UBE2V2, SNRPF, MESD, COPB1, RPL8, EIF2A, HEATR1, COPS7A, SMC1A, GCLM, MTHFD1L, EWSR1, CRYZ, PPP6C, GPRC5A, GCLC, ENAH, PLEC, GIGYF2, NAPG, SAP18, CTNND1, DDX39A, ARCN1, RPRD2, RAB21, CYB5R3, MEMO1, PFN1, SMAD4, PDAP1, IMPDH2, MAP4, SEC23A, MYADM, DIAPH1, PAIP1, MSH2, CRNKL1, HNRNPUL1, TUBAL3, TMSB4X, NOP56, CUL3, DNAJC21, NPM1, LETM1, STMN2, CDK7, BST2, DNAJC7, DRAP1, TAGLN, PLAA, PDIA6, KPNA2, DHX9, SWAP70, H1-4, BZW1, EPHX1, POP1, RBM14, FAF1, WDHD1, PSMD6, AHCYL1, GSPT1, LTF, CCNB1, NRDC, UROD, WDR18, CNOT9, APIP, PSMA3, NAT10, LRRFIP2, HDGF, RPS13, NLN, MRTO4, CDC16, USP34, PSMC1, AP2A1, GNAS, DSP, ARL6IP4, VDAC2, PLRG1, UBAP2L, GRPEL1, DFFA, SARNP, USP24, EBNA1BP2, SF1, MID1, NUFIP2, COPS5, MRPL12, TGM2, KDM2A, DPP3, AQR, HSPA5, ARL3, ROCK2, STOM, APRT, PAICS, NACC1, SUCLA2, XPO1, PEF1, CUTC, COPZ1, CTBP2, PSMD3, DYNC1LI2, PLA2G4A, SF3B1, ITGA3, ARPC4, MAD2L1, PLOD1, HM13, RPL9, EIF5, AP3M1, ATIC, OSBPL10, SLC25A3, YWHAQ, BUB3, WDR77, XAB2, DHX29, PPP1CA, MIF, CPSF1, AHNAK2, THOC2, MCCC2, TPM4, RIMOC1, CMAS, PLOD3, PITPNB, TRAP1, APOD, KPNA3, PAPSS2, KRT6B, SND1, CHMP2A, S100A9, NHLRC2, LANCL1, COPS3, TSLIG3A, FAM50A, SOD2, DDOST, APOA1, TNPO1, BCAS2, HACD3, GTF2A1, SSRP1, SNRPC, ACO1, ACTR3, PPP4R2, PAF1, QDPR, SYMPK, SAFB2, HSD17B10, NCAPG, RAD23B, NAA15, RPL30, HSPBP1, GAR1, SPTBN1, SORD, RPL13A, MYO1C, OTULIN, CSDE1, CDV3, ENOSF1, UBE2S, ARF4, CAV1, DPP9, MKI67, ATP2B4, PELO, TKT, PRPS2, GLO1, MYH9, OPA1, LIG3, MAPK1, EXOSC6, RCN2, GNAI3, SART1, HYPK, COPB2, UGGT1, NUP133, FERMT2, MRPS27, GALNT2, RAB10, PUS7, GNAI2, SP100, ATP5F1C, UBE2R2, SSB, NUP160, GOLGA3, EIF2S2, IGBP1, CRTAP, ACY1, DR1, SF3B3, SMC3, RAB1A, SQSTM1, CTNNA2, IFIT3, HMGN5, MRGBP, UBE2K, HNRNPL, ILF2, EIF4G3, CALR, MAT2B, MTREX, ERGIC1, EFTUD2, ALDOA, INTS3, ECH1, PDCD6, PSMB6, WBP11, NDUFA5, PREP, ME1, SMARCC1, RO60, OTUB1, MACF1, MAPRE2, ILF3, CDK6, PDXK, EXOSC9, USP39, GNPDA1, CPA4, UQCRC2, GALK1, UFD1, CAB39, PSMB1, RXRA, COX4I1, TXNDC17, NQO1, CBS, MYO1E, CIP2A, MRE11, HNRNPD, CBX1, HEXIM1, PSMB7, DIS3, MAPRE1, SERPINB12, KHDRBS1, HSPA8, RPL31, MTAP, ASCC1, HERC5, ADRM1, DNAJB1, PDIA3, SRSF2, NUP93, FLNB, PRH1, BUD23, RANBP2, DAP, SIN3A, ADK, SSR4, WDR82, EPB41L2, DHX16, ECHDC1, MCM4, DNAAF5, CYCS, SLC7A5, PBDC1, NUSAP1, NXN, BAG6, UTP14A, PHGDH, HDGFL2, TSLIG3B, GSDMA, PAFAH1B3, PPIC, SNX3, POLR2E, ERO1A, PTGR1, HYOU1, RAD50, GLS, PSMB2, VASP, MAP1S, EIF4A3, ABCF1, ETFB, RPL22, SCP2, COPS6, AP1B1, GBE1, VIM, TRIP10, TXNL1, GFPT1, ANP32A, RPLP2, PGRMC2, PAFAH1B2, TSFM, HNRNPA0, DBI, GNL3, RBM17, KPNB1, GTF3C5, CACYBP, COPS4, NUDT21, RPL29, RPS9, DDX17, C1QBP, YARS1, CCT4, MANF, RPS3A, FKBP5, RPP30, TUBB8, TIMM44, NIPBL, PDLIM1, CBX5, FGF2, RRM1, UBQLN1, STXBP1, IQGAP1, UBE2C, RAB5B, OGDH, PGLS, BAIAP2L1, TEX30, SUCLG2, FAU, IGF2BP1, ATP6V1B2, EBP, LPCAT1, POLDIP2, DDX19A, RPN1, MRPL11, NPLOC4, HMGA1, TOP1, S100A4, MFAP1, PSMD1, GATAD2A, CAT, CBX3, HK1, ZFR, HNRNPK, EEF1B2, EXOSC2, MAP1B, STMN1, MPRIP, PPIE, CDSN, POLR2A, IRF2BPL, CALU, XPNPEP1, RPL28, TWF2, PSMD12, TOMM34, ZRANB2, VAV2, HCFC1, LIMCH1, AKR1C3, FUS, DNMT1, GNG12, ANXA3, NOP58, NUP37, EGFR, U2AF2, SDF4, TLE3, PPIF, RPL10A, MYOF, TRIM21, GBA1, MMUT, NHP2, PHF5A, NUCB2, VIRMA, TSN, RPL7, PLCB3, RARS1, CTNNB1, STXBP3, EDC3, LARP1, ECPAS, MRPS2, ACAA2, PRMT1, LSM1, CLU, RPL7A, CAST, THG1L, NSDHL, EIF4B, CSRP2, EEA1, ACBD3, SLC1A5, ARL6IP5, IMMT, GOPC, RIF1, EIF2B1, TBPL1, RRP1B, GCN1, SPTAN1, PPFIA1, GPS1, SSR1, MTOR, PSMD11, COPS8, ZYX, ACO2, LDHB, NUDC, EMG1, ATP2A2, USP14, KDM1A, AK2, GLMN, OGT, SEC31A, HNRNPM, VAT1, CNDP2, DDX42, NACA, HSPD1, NCBP2, ASPH, WDFY1, SAMD9, ANP32B, PPP2R5C, AIMP2, RHEB, AKR7A2, RBM39, LASP1, GGCT, NCSTN, FSCN1, NOP2, ADAR, PYGB, PCNA, EXOSC5, LTA4H, NUP188, PSMG2, PDHB, RTRAF, VPS29, SNU13, SH3BGRL3, NAA40, PARP1, UBLCP1, MRRF, CFL1, SRRM2, EIF3D, NELFE, CNP, DSC1, RANGAP1, CSE1L, POLR2B, ARHGAP1, SEPHS1, AMPD2, ELOB, YKT6, TBL3, PGP, EXOSC10, LSM4, NOL6, CDKN2AIP, GTF2I, AP2B1, AZGP1, ANLN, DLAT, AHNAK, PRDX3, BPIFB1, GBP1, TOX4, GDI1, KPNA1, HINT1, UPF1, RTN3, DNAJC8, TFRC, FH, EXOSC8, TACO1, ACSL3, ARPC1A, ANXA8L1, NUP50, PNP, TP53BP1, LIMA1, CPNE1, RPA3, ETHE1, SEC23IP, NPM3, TPM3, ARPC1B, SFXN1, MDH1, PSMA6, PTGES2, C9orf78, SMC4, ANXA11, NAA10, SNX12, M6PR
Column: ja6c04189_si_003.xlsx-annotated_protein_groups-Gene_names; ja6c04189_si_004.xlsx-CDF_source_data-Gene_names

Paper: PMC13107436
